Paper: PMC11850761 (part 2 of 7)
Source: Rummagene, which extracts columns of genes from supplementary tables. Genes are given as human symbols even where the study used another organism, and not in the table's order.

Column: CTM2-15-e70177-s011.xlsx-Venn_diagram-Up-Venn_diagram_of_the_upregulated_genes_Figure_2a
Genes (169): ACP6, ADAMDEC1, ADGRF1, ADSS1, AGR2, AIM2, ANKRD22, ANO9, AOC1, ARHGAP8, ATIC, ATP10B, BACE2, BASP1, BCL2L15, BLNK, C1GALT1, C1orf53, C2CD4A, CAPN8, CBR4, CCDC167, CDH17, CEACAM1, CENPS, CHMP4C, CLDN10, CLDN3, COL10A1, COL1A1, COL1A2, COL3A1, COMP, CR2, CRLF1, CXCL13, DDIT4L, DEPTOR, DHTKD1, DPY19L1, DUSP4, ELMO3, ENC1, EPCAM, EPHB2, EPHX3, EPS8L1, ERBB3, ESCO1, FA2H, FAM3C, FCRL5, FDCSP, FGL1, FUT2, FUT8, GALE, GALNT3, GALNT7, GCNT3, GFPT1, GOLM1, GPT2, GPX8, GRTP1, GSR, H2AC6, HABP2, HES6, HKDC1, HPS3, HS3ST1, IER5L, KCNN4, KHDC4, KIF26B, KISS1R, KRT8, KRT80, LTB, MARCKSL1, MCRIP2, MDK, MDM2, MGME1, MMP7, MMP9, MNX1, MRPS33, MS4A1, MUC20, MUC5B, NICOL1, NQO1, NSD2, OCIAD2, PAX5, PCDH7, PHLDA2, PIGM, PLEK2, PLPP2, POLR1B, POU2AF1, PPM1H, PRDX4, PROM2, PRR5-ARHGAP8, PTGES, PTGR1, PTK6, PYCR1, QPCT, RAB15, RAB25, RALGPS2, RBIS, RCC1, REEP6, RHPN2, RUNX2, S100P, SALL4, SBK1, SDF2L1, SEZ6L2, SLC16A3, SLC35F2, SLC39A11, SLC44A5, SLC5A6, SLC67A1, SLC7A11, SMIM22, SOX4, SPDEF, SPINK1, SRD5A3, SRPK1, SSR4, ST6GALNAC1, STARD10, STEAP1, STK26, STK31, STK39, SULT1C2, TCN1, TDRKH, TFB2M, TFF1, TIGD2, TLCD1, TMEM106B, TMEM45B, TMT1B, TMTC4, TNFRSF17, TNFRSF21, TRIM2, TSPAN5, TSPAN6, TTC39C, TTC9, UBFD1, WFDC2, WFDC3, ZNF468, ZNF587

Column: CTM2-15-e70177-s011.xlsx-Venn_diagram-Up-Unnamed_1
Genes (864): AACS, AASDHPPT, ABCA13, ABCC1, ABCC5, ABCE1, ABTB3, ACKR3, ACOT8, ACTL6A, ACTR3, ACVR1C, ADA, ADAM23, ADD2, ADGRF4, ADH7, ADM, ADSL, AHCY, AHNAK2, AIMP2, AJUBA, AKAP8, AKR1B10, AKR1C1, AKR1C2, AKR1C3, ALDH3A1, ALDH3B2, ALDOC, ALG3, ALKBH2, ALYREF, AMMECR1, ANAPC1, ANKLE2, ANXA8, ANXA8L1, AP1G1, APTX, ARHGEF4, ARHGEF5, ARL4A, ARL4D, ARTN, ASCC2, ASXL1, ATL2, ATL3, ATP11B, ATP23, ATP2A2, ATP5MC1, AURKB, AVL9, B3GNT5, B4GALT4, BCL11A, BCL2L11, BDH1, BHLHE40, BICD1, BICD2, BID, BLCAP, BLM, BMP7, BNC1, BOLA2-SMG1P6, BOLA3, BOP1, BRCA1, BRCA2, BROX, BTF3L4, BYSL, C12orf56, C16orf95, C1orf74, C21orf91, C6orf132, CA12, CA9, CACNA2D3, CALB1, CAPNS2, CARM1, CASK, CBLC, CCDC138, CCDC150, CCDC88A, CCL26, CCNA1, CCNQ, CCT4, CCT6A, CD109, CDC25A, CDC42SE1, CDC45, CDC6, CDCA4, CDCA8, CDCP1, CDK4, CDK5R1, CDK6, CDYL, CEBPG, CEL, CELSR2, CENPH, CENPI, CENPL, CENPM, CENPO, CEP152, CEP76, CEP89, CERS3, CFAP20DC, CFAP251, CHAC2, CHEK1, CHEK2, CHP2, CHRM3, CHST7, CIAO1, CIART, CIBAR1, CIP2A, CKAP2, CKAP4, CKAP5, CLCA2, CLDN1, CLMB, CLNS1A, CLSTN1, CMAS, CMSS1, CNFN, COL12A1, COL17A1, COL27A1, COL4A6, COL7A1, COMMD2, COPB2, CPD, CPSF2, CPSF6, CRIPT, CSNK2A1, CSRP2, CSTA, CSTF2, CTPS2, CTSC, CYP2C18, CYP2S1, CYP4F2, CYP4F3, DAPL1, DBF4, DCTN5, DCUN1D1, DCUN1D5, DDIAS, DDIT4, DDR1, DDT, DDX10, DDX55, DEPDC1B, DEPDC7, DGKA, DHCR7, DHX33, DIO2, DIP2A, DIP2B, DLX6, DMRT2, DMRTA2, DNA2, DNAJB11, DNAJC19, DNAJC9, DNMT3B, DPY30, DQX1, DRG1, DROSHA, DSC2, DSC3, DSCC1, DSG3, DSN1, DST, DYNLT2B, E2F7, EBP, EEF1AKMT4, EFS, EHBP1, EHHADH, EIF1AX, EIF2S1, EIF3B, EIF5A, EMC1, EMC8, EMC9, ENO1, ENSA, ENTREP3, EPHA4, EPHB3, ERCC6L, ERMP1, EXO1, EXOC6B, EXOSC3, EXOSC4, EXT1, EYA2, F11R, F12, F2RL2, FAABTP, FADS2, FAM162A, FAM169A, FAM220A, FAM76B, FARSA, FASTKD4, FAT2, FBL, FBN2, FBXO11, FBXO22, FBXO41, FBXO45, FGFBP1, FIRRM, FKBP14, FKBP4, FOXE1, FOXRED2, FRMD6, FSCN1, FSTL5, FXYD3, GALNT6, GAS2L1, GCLC, GCLM, GCSH, GEMIN6, GET4, GGH, GID8, GINS3, GJB3, GJB5, GJB6, GMCL1, GMPS, GNAS, GNB1, GNPNAT1, GOLGA8A, GOLGA8B, GOLT1B, GPATCH2, GPC1, GPHRA, GPHRB, GPI, GPN1, GPR15LG, GPX7, GRHL3, GRIN2D, GSDMC, GSK3B, GSTO2, GTPBP8, GTSE1, GYS1, H2AC14, H2AC7, H2AC8, H2AX, H2BC10, H3C4, H4C11, H4C3, HCCS, HDGFL3, HDHD5, HES1, HES2, HILPDA, HOMER3, HOXA1, HOXA10, HOXB7, HOXC6, HOXC9, HOXD10, HOXD11, HPRT1, HRAS, HS3ST3A1, HS6ST1, HSD17B1, HSPA4, HYLS1, IDH2, IGF2BP2, IGFBP2, IGFBP3, IGFBP5, IGSF9, IL12RB2, IL36G, ILF2, IMP4, INTS13, INTS7, INTS8, IPO4, IRF6, IRX4, ITCH, ITGA6, ITGB4, ITGB8, IVL, JAG1, JAG2, JUP, KCMF1, KCNMB3, KCTD1, KCTD11, KDM1A, KDM7A, KEAP1, KICS2, KIF15, KIF18A, KIFC1, KLC3, KLF5, KLHL13, KLHL42, KLHL7, KNSTRN, KPNA1, KPNA2, KPNA4, KREMEN1, KRI1, KRT10, KRT13, KRT14, KRT16, KRT19, KRT5, KRT6A, KRT6B, KRTDAP, LAMA1, LAMC2, LARP6, LCLAT1, LDHA, LDLRAD3, LEF1, LGALS7, LGALS7B, LGALS8, LIG1, LIMK2, LIN7C, LLPH, LMNB1, LMNB2, LOX, LPAR3, LPCAT4, LRATD1, LRP8, LRPPRC, LRRC1, LRRC8D, LSG1, LSM7, LSR, LTB4R, LY6D, LYPD3, LYPD6B, LZIC, MACROH2A2, MAGEA1, MAGEA2, MAGEA2B, MAGEA3, MAGEA6, MAGEF1, MAP2K6, MAP3K13, MAPK6, MAPKAP1, MARS1, MBOAT2, MCAM, MCM10, MCM3, MCM5, MCM6, MCM8, MEA1, MEAK7, MELTF, MEMO1, METTL13, MICAL3, MICALL1, MIMS1, MIS18A, MKKS, MLLT11, MMP10, MMP14, MMP3, MNAT1, MND1, MORC2, MPLKIP, MPZL1, MRAP2, MRE11, MRGBP, MRPL17, MRPL3, MRPL36, MRPL4, MRPL40, MRPL42, MRPL47, MRPL52, MRPS10, MRPS11, MRPS12, MRPS17, MSH6, MTCH2, MTCL1, MTERF1, MTFR2, MTSS1, MUCL1, MXRA5, MYCBP, MYNN, MZT2B, NAA10, NADK2, NAPG, NCAPD2, NCAPG2, NCAPH, NCBP2, NCBP2AS2, NDC1, NDFIP2, NDRG1, NDUFS6, NECTIN1, NETO2, NF2, NFATC2IP, NGRN, NIT2, NMB, NMD3, NME1-NME2, NME2, NMU, NOB1, NOL10, NONO, NOX4, NPM1, NPM3, NR2C2AP, NRARP, NRG1, NRIP3, NSDHL, NSUN2, NTRK2, NTS, NUDT1, NUDT11, NUDT15, NUDT19, NUDT21, NUP107, NUP155, NUP205, NUP37, NUP50, OGFOD1, OIP5, OSMR, OST4, OTULIN, OVOL1, P4HA1, PAK1, PAK2, PARD3, PARL, PARP2, PARVB, PAWR, PAX6, PAX9, PCDH19, PCNA, PCYT1A, PCYT1B, PDCD5, PDK3, PDLIM5, PEDS1, PEDS1-UBE2V1, PERP, PES1, PEX13, PFDN2, PFDN4, PFKFB4, PFN2, PGAP4, PGF, PGK1, PGM2, PHF5A, PI3, PIGX, PIK3R2, PIMREG, PIR, PITX1, PKP1, PKP2, PLA2R1, PLAAT1, PLAU, PLD1, PLEKHG3, PLEKHG4B, PLEKHH1, PLK4, PLP2, PMAIP1, PNO1, PNPLA3, PNPT1, POLA2, POLD2, POLE2, POLQ, POLR2H, POLR3G, POPDC3, PPAN, PPFIA1, PPFIA4, PPIF, PPIL1, PPM1G, PPME1, PPP2R3A, PRAME, PRDX2, PREB, PREPL, PRIM1, PRKDC, PRKX, PRMT5, PRPS2, PRR5, PRRG4, PRXL2A, PSMB5, PSMC4, PSMD14, PSME3, PSME4, PSMG1, PTBP3, PTDSS1, PTGFRN, PTHLH, PTK2, PTPRZ1, PTS, PXYLP1, PYGL, RAB38, RAB5IF, RAD51, RAD54B, RALA, RANBP1, RANGAP1, RAP2B, RAPGEFL1, RASSF9, RBBP8, RBL1, RBM8A, RCC2, RECQL, RFC5, RFWD3, RHBDD3, RHCG, RIOK1, RIOK3, RIPK4, RMND5A, RNASEH1, RNF126, RNF141, RNF168, RNF217, RNF7, RPAP3, RPL17, RPL17-C18orf32, RPL39L, RPP25, RPP25L, RPS19, RPS21, RTCB, RUMY1, RUMY2, RUMY3, RUSC1, RUVBL1, S100A11, S100A16, S100A8, S1PR5, SACK1B, SACK1C, SACK1F, SACK1G, SACK1H, SAMM50, SASS6, SDHA, SDHAF3, SDK2, SDR42E1, SELENOI, SENP5, SEPHS1, SERBP1, SERPINB13, SERPINB3, SERPINB4, SESN3, SETD6, SF3B3, SFN, SGPL1, SHCBP1, SHOX2, SIAH2, SIGMAR1, SIX2, SLC13A5, SLC16A1, SLC16A9, SLC25A39, SLC27A5, SLC35G1, SLC3A2, SLC4A1AP, SLC7A5, SMARCA4, SMC4, SMC6, SMS, SNAI2, SNAPC1, SNRPA1, SNRPD1, SNRPD2, SNRPF, SNRPG, SOX15, SOX2, SPAST, SPC25, SPDL1, SPHK1, SPOCK1, SPRR2B, SPRR3, SQLE, SREBF2, SRRD, SSR1, SSRP1, SSX2IP, STAP2, STARD5, STMP1, STON2, SULF2, SUN1, SUSD4, SUV39H2, SWI5, SYNCRIP, SYT1, TARS1, TBCCD1, TBL1XR1, TBX1, TCF3, TCOF1, TDP1, TENM2, TFDP2, TGFA, TGIF2-RAB5IF, THNSL1, THOC3, THOC5, THUMPD3, TICRR, TIMELESS, TIMM10, TIMM13, TIMM50, TIMM8A, TIPIN, TLCD3A, TLL2, TMEM117, TMEM132A, TMEM14A, TMEM158, TMEM177, TMEM183A, TMEM237, TMEM40, TMEM41A, TMTC3, TNFRSF18, TNNT1, TNPO2, TNS4, TOMM22, TOMM5, TOP1MT, TOPBP1, TP63, TPD52, TPD52L1, TPRKB, TRABD, TRIM29, TRIM7, TRMT1, TRMT5, TSKU, TSLIG2, TSLIG3A, TSR1, TTC22, TTLL12, TUBB, TUBG1, TUBGCP4, TUFT1, TUG1, TUSC3, TWF1, TXNL4B, U2SURP, UBA6, UBAP2, UBE2S, UBE2V1, UBXN7, UCHL3, UFD1, UGT1A1, UGT1A10, UGT1A3, UGT1A4, UGT1A5, UGT1A6, UGT1A7, UGT1A8, UGT1A9, UGT8, UMPS, UNG, UNK, UPK1B, URI1, USP31, USP39, VANGL2, VPS72, VPS8, VSNL1, VWDE, WDHD1, WDR18, WDR4, WDR43, WDR5, WDR72, WDR75, WNT5A, WRNIP1, XPO5, XPOT, XXYLT1, YDJC, YEATS2, YKT6, ZIC2, ZMYND19, ZNF273, ZNF367, ZNF507, ZNF558, ZNF567, ZNF750, ZNG1E, ZNRF1, ZWILCH

Column: CTM2-15-e70177-s011.xlsx-Venn_diagram-Up-Unnamed_2
Genes (254): AAGAB, ACAP3, ACTL6B, ADAM28, ADCY1, ADCY2, ADGRA3, AGPAT5, AK9, AMPD2, AMPH, ANK2, AP3B2, AP3M2, ARK2C, ASCL1, ASNS, ASTN2, ATAT1, ATP5IF1, ATPSCKMT, BEND5, BEX1, BEX2, BRD3OS, C11orf71, C17orf100, CABP7, CACNA1B, CADPS, CAMK1D, CAMK2B, CAND2, CCAR2, CCDC24, CDH2, CELF4, CELSR3, CEP15, CEP41, CEP78, CEP97, CFAP91, CIBAR1, CKB, COA7, COQ3, CPT1C, CRMP1, CXXC4, DCX, DDC, DIRAS2, DISP3, DLGAP1, DNER, DOCK3, DPP10, DTNA, DUT, DYNLT2, DYNLT2B, DZANK1, EFHC1, EID2B, ELAPOR1, ELAVL4, ELOVL2, ENO2, FAM161A, FANCL, FBLL1, FBLN7, FBXL16, FOXA1, FOXO6, FSD1L, GABRB3, GAD1, GGT7, GKAP1, GLS2, GNAO1, GNG4, GPR19, GSE1, H2AC25, H2BC21, HAUS1, HAUS6, HDAC2, HMGN3, HS2ST1, HSF2, HSPD1, ICA1, ICA1L, INSM1, IRAK1BP1, ITGB3BP, KCNH8, KCNMB2, KHDC1, KIF5C, KLHDC9, KLHL27, LHFPL4, LIN7B, LPGAT1, LRATD1, LRRCC1, LYPD1, LYRM4, MAGOHB, MANEAL, MAP1B, MAP2, MAP6, MAP9, MARCHF6, MATCAP1, MKRN1, MT1F, MYEF2, MYT1, NAA40, NALF1, NCAM1, NENF, NEXMIF, NFASC, NOL4, NOVA1, NRCAM, NRXN1, NSD3, NSG1, NTAQ1, NUP210, NUP62CL, OGDHL, ONECUT2, OPRK1, ORC4, OVOL2, OXCT1, PABIR2, PABPN1, PACC1, PACRGL, PCGF3, PCLO, PCNX2, PCSK2, PHC1, PHF20L1, PHF6, PHIP, PIAS2, PJVK, PLAAT1, PM20D2, POLB, POLR2D, PON1, PPM1E, PPP4R3B, PROX1, PTPRN2, QSOX2, R3HDM1, RAB26, RAB6B, RAD51C, RBM15, RET, RFC3, RGS7, RIMS2, RIPPLY2, RMI1, RNF130, RNF183, RNF41, RNFT2, RPRD1A, RPS6KA6, RUNDC3A, SCAF11, SCAMP5, SCG3, SCGB2A1, SCN2A, SCN3A, SCN8A, SEZ6L, SH3GL2, SHC2, SINHCAF, SLC25A14, SLC39A6, SLCO5A1, SNAP25, SNAPC3, SNRPE, SNTG2, SOBP, SP4, SPAG16, SRPRB, ST18, ST8SIA3, SUB1, SULT4A1, SV2A, SYT11, SYT4, TFDP1, TIGD7, TMED8, TMEM178B, TMEM63C, TMEM67, TMEM74, TNFRSF25, TP53BP1, TPH1, TRIT1, TSFM, TSPYL5, TUBB2B, UBE2QL1, UQCC6, USP37, WDR5B, ZCCHC17, ZKSCAN1, ZNF135, ZNF24, ZNF260, ZNF292, ZNF300, ZNF302, ZNF320, ZNF451, ZNF462, ZNF711, ZNF721, ZNF736, ZNF782, ZNF789, ZNF827, ZRANB3, ZSCAN30

Column: CTM2-15-e70177-s011.xlsx-Venn_diagram-Up-Unnamed_3
Genes (109): ABHD12, AIG1, APOOL, ARFGAP1, AURKAIP1, B3GALT5, B4GALT7, C17orf58, CCHCR1, CDT1, COL18A1, CTHRC1, CXXC5, DDX11, DDX27, DECR2, DENR, DGCR8, DHFR, DHX32, DHX37, DLG5, DRC8, DYNC2I2, EIF5B, EIF6, EP400, EPRS1, ESF1, FIP1L1, GAMT, GFER, GSS, GTF2IRD1, GTF3A, HDLBP, HGS, HM13, HNRNPA1, HSP90B1, ITPA, KAT2A, KDM4B, KNL1, MAZ, MBD4, MEAK7, MRPL55, MTG2, MYO19, NAT9, NOC2L, NR2F6, NSUN5, NT5C, NTPCR, OGFOD2, OXLD1, PA2G4, PAK1IP1, PARP1, PCBP2, PCED1A, PCLAF, PCP4, PDCD11, PFKP, PHPT1, PIGU, PLIN3, PPP1R16A, PRCC, PRDM15, PRRC2C, PSMD13, PSPH, PTPRF, PUS1, PYCR3, QPRT, QTGAL, QTRT1, RAD9A, RECQL5, RNF207, RRM1, SGO2, SLC25A13, SLC2A5, SLC37A4, SLC5A3, SMC3, SMG5, SNRNP48, SOX12, SRP72, STYXL1, SYCE1L, SYMPK, TACO1, TAF1D, THY1, TMEM223, TOMM40, TRAP1, TTI1, UHRF1, ZMYND8, ZNF581

Column: CTM2-15-e70177-s011.xlsx-Venn_diagram-Up-Unnamed_4
Genes (146): ACP1, AK4, ALDOA, ANKRD46, ANLN, ANP32E, APOBEC3B, BAIAP2L1, BMAL2, BOLA2, BOLA2B, BRI3BP, BRIP1, BZW2, CBFA2T2, CCDC34, CCNA2, CCNE1, CCNE2, CDCA7, CDK1, CDKN3, CENPA, CENPE, CENPK, CENPU, CEP55, CKMT1A, CKMT1B, CKS1B, CKS2, COA6, CRABP2, CTSV, CXCL14, DLGAP5, DNMT3A, DSG2, DSP, DTL, E2F8, ECT2, EFNA4, ELOVL6, EPN3, ERO1A, ESRP1, F2RL1, FAM199X, FANCD2, FBXO32, FERMT1, FIGNL1, FLNB, FOXM1, GGCT, GMDS, GPR87, GPX2, GREM1, GRHL1, H1-2, H2AC18, H2BC21, H2BC4, H2BC5, H2BC7, HMGA2, HMGB3, HS6ST2, IGF2BP3, INAVA, JPT1, JPT2, KCNK1, KDELR2, KDELR3, KDM5B, KIF11, KNL1, KNTC1, KRT15, KRT17, KRTCAP3, LAD1, LY6K, MAD2L1, MAGED4, MAGED4B, MARVELD3, MB, MCM2, MCM4, MMP1, MRPL30, MSTO1, MTA3, NECTIN4, NEK2, P3H4, PAICS, PAK6, PBK, PCLAF, PDK1, PGM2L1, PKP3, PSAT1, RACGAP1, RAD51AP1, RFC4, RHNO1, RHOV, RPP40, S100A2, SACK1A, SDC1, SEMA4B, SERPINE2, SGO2, SINHCAF, SIX1, SKP2, SLC4A11, SPP1, SRPX2, STX6, STYK1, SULF1, TFAP2A, TFAP2C, TK1, TMED3, TMPO, TMPRSS4, TP53, TPBG, TRIM59, TRIP13, TTK, TXNDC17, TYMS, UTP25, WDR12, XPR1, YEATS4

Column: CTM2-15-e70177-s011.xlsx-Venn_diagram-Up-Unnamed_5
Genes (40): ATP13A3, BRIX1, CAND1, CAPRIN1, CDH1, CNTNAP2, COCH, COQ4, CSE1L, CSTF3, DCAF13, DLG1, ELAVL1, FXR1, G2E3, GDAP1, GEMIN2, LSM5, MARK1, MIB2, MOK, MPHOSPH9, MRPS30, NAV1, NEB, OPA1, ORC5, PPP1R3E, PPP2R2C, RPA3, SLC1A4, SLC38A1, STRBP, TENM4, TET1, TIPRL, UCHL1, VRK1, WASF1, ZC3H8

Column: CTM2-15-e70177-s011.xlsx-Venn_diagram-Up-Unnamed_6
Genes (9): CD24, FKBP3, LANCL2, MIX23, MYL6B, NAT14, NDUFAF8, SLC33A1, SRSF1

Column: CTM2-15-e70177-s011.xlsx-Venn_diagram-Up-Unnamed_7
Genes (7): DNAJC10, DNAJC12, FARP1, PLPP5, RGS17, TOX3, ZDHHC13

Column: CTM2-15-e70177-s011.xlsx-Venn_diagram-Up-Unnamed_8
Genes (66): AUNIP, CCDC137, CCDC86, CDC25C, CDCA2, CDCA3, CDK16, CENPN, CHAF1A, CHTF18, CPSF3, DDX39A, DKC1, DNPH1, DPP3, EIF4EBP1, FANCA, FANCG, FGF11, FLAD1, GADD45GIP1, GALNT14, GALNT2, GAPDH, GDA, GRB10, HMGXB4, KIF23, KIF4A, LAGE3, MCM7, METTL1, MRPL12, MRPS16, MRTO4, MTIF2, MYBL2, MZT2A, NACA, NACC1, NELFCD, NHERF1, NHS, NIFK, NOP2, NOP56, OLA1, ORC6, PDCD6, PHF19, PRPF19, PSMD4, RAE1, RNASEH2A, RSRC1, RTKN, RUVBL2, SAC3D1, SAPCD2, SLC7A1, TBC1D7, TDG, TMEM256, TPI1, TROAP, UQCC3

Column: CTM2-15-e70177-s011.xlsx-Venn_diagram-Up-Unnamed_9
Genes (20): ABCB6, ABCC3, ADAM12, ALDH18A1, CBX3, CEP295, COL5A2, COXFA4L3, CP, CREB3L4, DTYMK, FKBP11, KNOP1, LGR4, PABPC1L, PDIA4, PFDN6, SERINC2, SPAG4, XDH

Column: CTM2-15-e70177-s011.xlsx-Venn_diagram-Up-Unnamed_10
Genes (9): BIK, CTTN, GRIP1, NME1, PAIP1, PLOD2, SIX4, TIMM8B, UCK2

Column: CTM2-15-e70177-s011.xlsx-Venn_diagram-Up-Unnamed_11
Genes (6): CBX5, ESPL1, GART, GEN1, IP6K2, PKM

Column: CTM2-15-e70177-s011.xlsx-Venn_diagram-Up-Unnamed_12
Genes (6): CNPY2, HOOK1, SFXN4, SLX4IP, XPO1, ZNF692

Column: CTM2-15-e70177-s011.xlsx-Venn_diagram-Up-Unnamed_13
Genes (62): ASPM, ATAD2, AURKA, BIRC5, BUB1, BUB1B, CCNB1, CCNB2, CCT3, CDC20, CDCA5, CENPF, COL11A1, DEPDC1, EGLN3, EZH2, FANCI, FEN1, GCAT, GINS1, GMNN, HELLS, HJURP, HMMR, IQGAP3, KIF14, KIF18B, KIF20A, KIF2C, MELK, MIF, MKI67, MMP11, MMP12, MTFP1, NCAPG, NDC80, NIPSNAP1, NUF2, NUSAP1, PAFAH1B3, PPAT, PRC1, PSMG3, PTTG1, RCCD1, RMI2, RRM2, SHMT2, SLC2A1, SLC39A4, SLC6A8, SORD, SPAG5, TIMCC, TOP2A, TOP6BL, TPX2, UBE2C, UBE2T, UQCC2, ZWINT

Column: CTM2-15-e70177-s011.xlsx-Venn_diagram-Up-Unnamed_14
Genes (7): COX20, GINS2, KIF21A, MSI2, SFXN1, SRD5A1, TNPO1

Column: CTM2-15-e70177-s011.xlsx-Venn_diagram-Down-Venn_diagram_of_the_downregulated_genes_Figure_2a
Genes (242): ABCG1, ACKR3, ACTG2, ADAMTS1, ADAMTS15, AFAP1L1, ANKRD1, ANO1, ANTXR1, ANXA8, ANXA8L1, APOL3, AQP9, AREG, ARHGEF15, ARHGEF37, ARHGEF40, ARRDC4, B3GNT5, BCL2A1, BEX5, BTN3A3, C3orf70, C8orf88, CA2, CACHD1, CARD16, CASQ2, CAVIN1, CCDC3, CCDC88A, CCL2, CCM2L, CCN1, CCNL1, CD274, CD34, CES1, CH25H, CIMIP1, CNN3, COL12A1, COL4A5, CORO1C, COX4I2, CREB5, CRYAB, CSF3, CSGALNACT1, CSRP2, CSTA, CX3CL1, CX3CR1, CXCL2, CXCL3, CXCL5, CYGB, DAB2IP, DES, DLL1, DSEL, EDIL3, EGR3, EIF4A1, EMP3, EVA1A, FABP5, FADS3, FAM167A, FAM43A, FBXL7, FCGR1A, FCGR3A, FCN3, FGFBP2, FLT1, FPR1, FRAS1, FRMD4B, FXYD1, GALNT18, GBP4, GFOD1, GHR, GJC1, GNLY, GPR4, GPRASP1, GZMB, H2AZ2, HAS2, HBA1, HBG1, HBG2, HCK, HDGFL3, HEYL, HIVEP3, HOXA5, HYAL2, ID3, IFI27, IL6, INHBA, INSIG1, IPO11, IQCJ-SCHIP1, IRF1, ITGA5, JAZF1, KANK4, KAZN, KCTD15, KLF10, KLF13, KLHL29, LAMA4, LAMC3, LAYN, LDB3, LOC102724197, LONRF1, LPAR6, LRRC70, LRRC8C, LTBP4, MAFF, MAOB, MAP3K20, MATN2, MCAM, MCOLN3, METRNL, MINDY2, MME, MMP19, MS4A15, MT1E, MT2A, MXRA7, MYC, NCALD, NFATC1, NFIL3, NID1, NPC1, NRN1, NRP1, OLFML2A, OMG, P3H2, PALD1, PBX1, PCDHGA1, PCDHGA10, PCDHGA12, PCDHGA2, PCDHGA3, PCDHGA4, PCDHGA5, PCDHGA6, PCDHGA7, PCDHGA8, PCDHGA9, PCDHGB1, PCDHGB2, PCDHGB3, PCDHGB4, PCDHGB6, PCDHGB7, PCDHGC3, PCDHGC4, PCDHGC5, PCOLCE2, PCSK5, PDE2A, PDZRN3, PHLDB2, PILRA, PLCXD3, PLLP, PPARG, PPBP, PRAM1, PRF1, PTGS2, PTN, PTX3, RAPGEF4, RARRES2, RASSF8, RFLNB, RFX2, RGS16, RHOQ, RORA, RPGR, RRAS, RTN1, S100A10, SAMSN1, SCGB1A1, SCHIP1, SELE, SEMA6A, SEMA6D, SEPTIN10, SERPINB9, SERPINE1, SERTAD1, SGK3, SLC14A1, SLC18A2, SLC25A25, SLC26A2, SLC2A14, SLC2A3, SMIM41, SNTN, SOCS3, SOX17, SPMIP6, SPTAN1, SSTR1, ST6GALNAC5, STARD4, STING1, TBX3, TENT5B, TFRC, TIPARP, TMCC3, TMEM74B, TMEM88, TMOD1, TMTC1, TNFAIP3, TUBB6, ZBED2, ZNF423, ZSCAN18, ZSWIM6

Column: CTM2-15-e70177-s011.xlsx-Venn_diagram-Down-Unnamed_1
Genes (530): ABCC6, ABI2, ACSL4, ADA2, ADD1, ADGRE1, AFDN, AFF1, AGPAT4, AHI1, AIF1, AIF1L, AIMP1, AK2, AK9, ALAS1, AMIGO2, AMY1A, AMY1B, AMY1C, AMY2A, ANAPC16, ANKRD10, ANKRD12, ANKRD28, ANXA11, ANXA5, ANXA6, APBB1IP, APH1B, APOC1, APOC2, APOE, APPBP2, AQP3, ARHGAP25, ARHGAP42, ARHGAP45, ARHGEF10, ARHGEF2, ARHGEF3, ARID4A, ARL6IP5, ATG12, ATP2C2, ATP8A1, ATXN7, AUH, AVPI1, BCAM, BDH2, BHLHE41, BKGD, BOD1L1, BRI3, BTBD9, BTK, BTN2A2, C1orf54, C2, C3, C4A, C4B, C4B_2, C5orf24, CABLES1, CALHM2, CAPN2, CAPN8, CARD8, CASD1, CASP8, CCDC92, CCDC9B, CCND3, CCNG1, CCR1, CCR2, CD53, CD84, CD86, CDC42SE2, CDC50A, CDH6, CEACAM6, CEBPB, CEMIP2, CENATAC, CEP104, CEP112, CEP85L, CFAP221, CFTR, CGGBP1, CGN, CGRRF1, CHIA, CHKA, CHMP2B, CLEC10A, CLK4, CLN5, CNTN4, COBL, COL8A1, COTL1, COX16, CPAMD8, CPEB2, CPEB4, CRACDL, CRIP1, CRIP2, CRYL1, CSF1R, CSF3R, CSNK1D, CST3, CST7, CTSD, CTSE, CTSF, CTSZ, CYFIP2, CYLD, CYP27A1, CYP4V2, CYSTM1, DAAM2, DCSTAMP, DENND2D, DENND4C, DISP1, DMXL1, DNAJC15, DNALI1, DOCK10, DOCK2, DOCK5, DPP4, DPP8, DRAM2, DTNA, DTX4, DUSP22, DUSP4, DUSP8, ECHDC1, EFNA5, EIF4E2, ELOA, ELP2, EMB, EPDR1, EPOR, ERAP2, ESYT2, EVL, FAM114A2, FAM149A, FBRSL1, FBXL3, FBXL5, FBXO38, FBXO9, FCGRT, FERMT3, FGD2, FGD3, FGD4, FGFR1OP2, FGG, FHOD1, FIG4, FLVCR2, FNDC3A, FOLR1, FOLR2, FOXA2, FRYL, FRZB, FTH1, FUCA1, FYRD1, GAB2, GAB3, GABARAPL1, GALM, GALNT10, GAS7, GASK1B, GBP3, GCC2, GKAP1, GLCCI1, GLIS2, GLRX, GNS, GPBP1, GPCPD1, GPR183, GPRASP2, GRAMD2A, GRK3, GRN, GSE1, GUCY1A1, HERC1, HERPUD1, HEXB, HLA-DMA, HLA-DMB, HLA-DOA, HLA-DQB2, HLX, IFI30, IFIT2, IFT88, IGIP, IGSF6, IKBKB, IKZF1, IKZF4, IKZF5, IL10RA, IL11RA, ING3, INPP4B, IQGAP2, IQSEC1, IRAG1, IRS2, ITGAL, ITGB2, JADE1, JCHAIN, JMJD1C, KANSL1L, KCNJ8, KCNQ1, KIAA0232, KIF13B, KIF9, KMT2D, KRT7, LAIR1, LAMB2, LAMTOR3, LCORL, LEPROTL1, LGMN, LIG4, LIPA, LONP2, LPCAT1, LPXN, LRRN4, LY86, MACROH2A1, MAML3, MAN1C1, MAN2A2, MANSC1, MAP3K3, MAP3K7CL, MAP9, MBNL2, MBP, MECOM, MEF2D, MFNG, MGAT4A, MGLL, MIA3, MICAL2, MINDY3, MITF, MLPH, MOB1B, MPC1, MPDZ, MPEG1, MPP1, MPP7, MRAS, MSLN, MTHFR, MTMR6, MUC1, MUC15, MXD4, MYO15B, MYO9A, NAPSA, NCF4, NCKAP1L, NCOA7, NDFIP1, NFATC2, NFIX, NHLRC2, NHLRC3, NNMT, NR1H3, NR3C1, NRGN, NT5C2, ORMDL1, PAPOLA, PAQR8, PARD6B, PARM1, PARP8, PARVG, PCDH20, PCDHA1, PCDHA10, PCDHA11, PCDHA12, PCDHA13, PCDHA2, PCDHA3, PCDHA4, PCDHA5, PCDHA6, PCDHA7, PCDHA8, PCDHA9, PCDHAC1, PCDHAC2, PCF11, PCMTD1, PCNX1, PDE4D, PDE4DIP, PDE7B, PEG3, PER2, PGRMC2, PHYKPL, PIK3C3, PKDCC, PLA2G10, PLAAT3, PLAAT4, PLCL2, PLEKHB1, PLXNC1, PLXND1, PNKD, PNMA2, PODN, POLK, PON2, PON3, PPARGC1A, PPIG, PRKCZ, PRPF38B, PRR15L, PRTG, PSMA5, PSMC2, PTEN, PTER, PTP4A2, PTPRN2, RAB17, RAB20, RAPGEF6, RARA, RASA4, RASEF, RASGRF2, RBM17, RBM47, RCSD1, REEP5, REPS2, RETREG2, RGL1, RGL3, RGS3, RHOBTB2, RHOU, RNASE6, RNF10, RNF145, RORC, RPL15, RPS15A, RSBN1, RSU1, RTN3, RUFY3, SACM1L, SAP18, SAR1A, SAR1B, SCGB3A1, SCGB3A2, SCNN1B, SDC4, SDCBP, SECISBP2, SELPLG, SEPTIN6, SERF2, SERPINA1, SESN1, SFPQ, SFXN3, SGCD, SH3GLB1, SH3KBP1, SHANK2, SHROOM3, SIDT2, SIGLEC1, SIPA1L1, SIRT1, SLA, SLC15A3, SLC25A16, SLC25A27, SLC26A11, SLC41A2, SLC46A3, SLC47A1, SLC7A2, SMAP2, SMARCD3, SNED1, SOAT1, SOD3, SORBS2, SP100, SPAG9, SPATA18, SPATA6, SPIRE1, SPRED1, SREK1, SRI, SRSF11, SSPN, ST3GAL6, ST6GAL1, ST7, STX2, STXBP1, SULT1A1, SULT1A2, SYBU, SYNJ1, SYTL2, TACC2, TANK, TASOR, TBC1D1, TBC1D24, TBC1D9, TBXAS1, TCF12, TCF7L2, TCIM, TECPR1, TENT5A, TENT5C, THSD7A, TLE2, TMC5, TMED5, TMEM119, TMEM128, TMEM192, TMEM219, TMEM35B, TMF1, TMX4, TNFRSF19, TNFRSF1B, TNFSF13B, TNRC6C, TP53INP1, TPK1, TPP2, TRAK2, TRAM1, TREM2, TRIB1, TRIM14, TRIM34, TRIM6-TRIM34, TRIM8, TRIQK, TSC22D1, TUBA1A, TUSC1, TXNDC11, UBA7, UBE2D3, UBE2I, UBR1, USP3, UVSSA, VAMP5, VASN, VPS13A, VPS13C, VPS41, VWA5A, WDFY3, WDR19, WSB1, WWC1, YIPF6, YPEL2, YPEL3, ZBED3, ZBTB18, ZBTB20, ZBTB46, ZC3H7A, ZDHHC17, ZFYVE16, ZMAT1, ZNF25, ZNF682, ZNF83

Column: CTM2-15-e70177-s011.xlsx-Venn_diagram-Down-Unnamed_2
Genes (155): ACOT9, ADCY7, AGTRAP, AJUBA, ANKRD40, ANO6, APCDD1, ARL2BP, ARPIN, BHLHE40, C1RL, C3AR1, CA12, CASP10, CCL23, CCN1, CD37, CDKL1, CEBPA, CELSR1, CMTM8, CNTN6, COBLL1, COMT, CPNE8, CPVL, CREG1, CTDSP2, CTSB, CYB5R3, DDX60L, DENND5A, DHRS3, DNASE2, DOCK6, EBPL, ERBB3, F13A1, FAM89A, FFAR4, FGFR2, FN1, FOXO1, FOXQ1, GALNT5, GDE1, GLIPR1, GLS, GPER1, GPR157, HCAR3, HFE, HSPA2, IFI44L, IL15RA, IL17RA, IL18, ILK, IQGAP1, IRX3, ITPKB, JCAD, KCNE3, KIF1C, KLF5, KLHL5, KLK10, LAMC2, LGI3, LRP1, LRP10, LUZP1, LY75, LYN, MAP4, MAPK1, MICA, MKNK1, MPZL2, MPZL3, MSN, MYD88, MYO1C, MYOF, NCOA3, NFAT5, NFKB1, NOD2, OSMR, OSTF1, P2RX7, P2RY13, PHF11, PLA2R1, PPA1, PPFIBP1, PPL, PREX1, PSAP, PTPN22, PXDC1, PYGL, RAB32, RAC2, RBMS1, RETSAT, REXO2, RGS19, RIN2, RNF149, RSAD2, RXRA, SBSPON, SCD, SERINC5, SH2D4A, SLC25A43, SLC43A3, SLC44A2, SLFN5, SMAGP, SNX33, SPNS2, SQOR, SRXN1, ST3GAL1, STN1, TENM1, TEP1, TGM2, TLN1, TLNRD1, TLR1, TLR2, TLR3, TLR7, TMBIM1, TMEM139, TMEM63A, TNFSF12, TOB2, TPD52L1, TPM4, TRIM16, TRIM21, TRIM5, TRIM6, TRIOBP, TSPO, UXS1, WDR1, WWC3, YAP1, YBX3, ZNF366

Column: CTM2-15-e70177-s011.xlsx-Venn_diagram-Down-Unnamed_3
Genes (380): A2M, AADAC, AASS, ABHD2, ABHD5, ACADSB, ACER3, ACVR1, ACYP2, ADAM10, ADAM17, ADCY3, ADD3, AGBL1, AGO4, AKIRIN1, AKR1C1, AKR1C2, AKTIP, ALCAM, ALDH3A2, ALDH6A1, APIP, APPL1, ARHGAP28, ARHGAP5, ARID5B, ARIH1, ARL11, ARLN, ARMCX4, ARSB, ASF1A, ATP5MG, ATP5PB, ATP6V1A, ATP8B2, B3GNT2, BAG2, BCAP29, BCOR, BICD2, BLOC1S6, BRD10, BTG3, C1QTNF2, C1S, C6orf120, C9orf72, CAB39, CAPN7, CAPZA2, CARD6, CAVIN2, CCDC126, CCN2, CCN5, CCNI, CD44, CDC14B, CDC37L1, CDC42EP3, CDC50B, CDH13, CECR2, CERT1, CHMP1B, CHP1, CLIC6, CLIP4, CNKSR2, CNOT4, CNTN1, COA1, COLGALT2, COX7B, CPB2, CREB1, CRK, CST6, CTNNA1, CTTNBP2NL, CUL3, CYP4X1, CYRIA, DACH1, DAZAP2, DCP1A, DCTN4, DDR2, DENND4A, DICER1, DIS3, DLG1, DNAAF9, DNM3, DOCK9, DSTN, DYNC1LI1, ECHDC3, EFCC1, EID1, ELAPOR2, ELOVL5, EML4, EPHA4, ERAP1, ERG28, ETF1, EXOC5, EXOC6, EXT1, FAABTP, FAM13C, FAM177A1, FAM20B, FAM76A, FAR1, FBXO3, FBXW11, FKBP7, FOXN3, FPR2, FREM2, FST, FYTTD1, FZD5, GABARAPL2, GALC, GALNT15, GANC, GJA1, GKN2, GLRB, GNA14, GNL1, GPC4, GPR34, GUCY1A1, H2AZ2, H3-3B, HACD1, HACE1, HAS3, HDGFL3, HERPUD2, HIF3A, HIGD1B, HIPK3, HNRNPA0, HNRNPD, HNRNPLL, HNRNPU, IGF1, IL18RAP, INAFM2, IRX2, ITGA4, ITK, ITM2B, ITSN2, JAK2, JAML, JPH1, KBTBD2, KDSR, KIDINS220, KIT, KLF3, KLHL20, KLRF1, KPNA3, LHFPL6, LILRA2, LMBR1, LNX2, LPAR1, LPL, LRP6, LSAMP, LYST, MAGI2, MALL, MAN1A1, MAP1LC3B, MAP1LC3C, MAT2A, MAX, MBOAT1, MDFIC, ME1, MED21, MID2, MIDEAS, MIGA1, MKLN1, MLLT3, MS4A2, MTM1, MTMR12, MTRR, MXD1, MYLIP, MYO6, NAV3, NCOA1, NDN, NEK7, NFATC3, NHSL2, NIBAN1, NIPSNAP3A, NKD1, NLRP1, NNT, NOAZFP, NOL7, NPR2, NXPE3, OAS2, OAT, ODF2L, OLFM1, OMD, OSBPL1A, OSTM1, OTULINL, PABIR1, PALS1, PAPSS1, PBRM1, PCDHB16, PDE3A, PDE3B, PEA15, PELI1, PELI2, PENK, PER3, PFKFB2, PHF2, PIK3C2A, PIP4K2A, PKHD1L1, PKIA, PLAT, PLEKHF2, PLEKHG1, PLEKHM3, PLPBP, PLS3, PPM1D, PPP1R2, PPP2R5A, PPP2R5C, PPP3R1, PRDM6, PRMT2, PRNP, PROK2, PSEN1, PSIP1, PSMD11, PTGER2, PTGR3, PTPN13, PXK, PXMP4, RAB14, RAB23, RAB28, RALA, RASAL2, RASSF9, RBL2, RBM18, RDX, RETREG2, RGMB, RGS18, RIPOR2, RNF11, RNF182, RNF38, RNFT1, ROCK1, S100A3, SAP30L, SCOC, SCPEP1, SELL, SEMA3E, SENP6, SERINC3, SGCB, SGIP1, SH3RF2, SHISA2, SHISA3, SKAP2, SKP1, SLAIN2, SLC17A5, SLC22A15, SLC30A4, SLC71A1, SLCO3A1, SLCO4C1, SMIM14, SNTB2, SNX12, SNX2, SNX3, SOS2, SPATS2L, SPRED2, SPRING1, SSBP2, SSH1, STIM2, STING1, STX11, SUSD6, SYNJ2BP, SYPL1, TAB2, TAF9B, TCEAL1, TDRD7, TENT5B, THRB, TJP2, TLCD4, TLE4, TMEM230, TMEM237, TMEM255A, TMEM273, TMEM39A, TMEM41B, TMEM43, TMEM50B, TMEM9B, TMOD2, TMOD3, TNRC6B, TOR1AIP1, TRIL, TRIM36, TSPAN13, TSPAN2, TSPAN3, TSPAN31, TTC39B, TWIST2, TXNDC16, TYRP1, UBE2B, UBR2, UBR3, UNC5C, USP38, USP44, UST, UTP14C, VAMP4, VKORC1L1, VLDLR, WBP4, WDR47, WNT2B, ZBTB21, ZBTB47, ZC3H14, ZDHHC2, ZFYVE21, ZHX1, ZMIZ1, ZMYM6, ZMYND11

Column: CTM2-15-e70177-s011.xlsx-Venn_diagram-Down-Unnamed_4
Genes (207): ABCA3, ABLIM3, ACACB, ACOXL, ACP5, ACTA2, ADAMTS9, ADCY4, ADGRE5, ADGRL4, AGTR2, ALDH1A2, ALKAL2, ANK2, ANPEP, AP1S2, APOLD1, ARHGAP29, ARHGAP6, ATP1A2, BCHE, BIRC3, C16orf54, C1QA, C1QC, C1orf162, CACNA1D, CALD1, CALM1, CAMK2N1, CAMTA1, CAVIN2, CBX7, CCN2, CCN5, CCND2, CD163, CD302, CHI3L2, CHN1, CLDN5, CLEC3B, CLIC3, CLU, CRISPLD2, CSRP1, CXCL16, CYBB, CYRIA, DCHS1, DENND2A, DEPP1, DIXDC1, DMBT1, DPYSL2, DRAM1, EBF1, ECRG4, EGFL7, EIF5, ELAPOR2, ELMO1, ENG, ENTPD1, EXOSC7, F8, FAM241A, FAXDC2, FCER1A, FCER1G, FCGR2A, FGL2, FOSB, FSTL1, GAS6, GATA2, GGT1, GGTA1, GGTLC1, GIMAP5, GIMAP7, GPD1, GPX3, GYPC, H3-3B, HACD4, HBA2, HBB, HDC, HGF, HLA-DQA1, HLA-DQA2, HLA-DRA, HLA-DRB3, HLA-DRB4, HSPB8, ICAM1, ICAM4, ID2, IFIT1, IFIT5, IFNGR1, IGFBP7, IL33R, ITGAM, JAM3, JAML, JCAD, JDP2, JUN, JUND, KCNK3, KCTD12, KDM6B, KIAA0040, KL, KMO, LAPTM5, LHFPL6, LIMS2, LITAF, LRRC32, LST1, LYZ, MACF1, MACROD2, MAGI1, MAL, MAP2, MAP3K8, MCTP1, NAP1L5, NES, NFASC, NOTCH4, NR4A2, NUP58, OTULINL, P2RY14, PALM2AKAP2, PAQR5, PCDH17, PDE4B, PDGFRA, PGR, PLA2G4C, PLAC8, PNPLA6, PODXL, PREX2, PTPRM, RAI2, RAMP3, RAP1A, REEP1, RFX3, RGS5, RHEX, RRAD, RUFY2, RUNDC3B, RUNX1T1, SELENOP, SEMA3B, SEMA3G, SEPTIN11, SEPTIN4, SEPTIN8, SERPING1, SFTPA1, SFTPA2, SFTPD, SIK2, SLC11A1, SLC27A3, SLC7A7, SLC8A1, SMAD6, SMAD9, SOBP, SORBS1, SPARC, SPRY4, SYNPO, TAGLN, TBX2, TCEAL2, TFEC, THBS1, THEMIS2, TM4SF18, TMEM100, TMEM178A, TMEM273, TNFSF12-TNFSF13, TNS2, TPPP3, TRPV2, TYROBP, UACA, VEGFD, VSIG4, VSIR, VWF, WFS1, ZBTB16, ZNF677

Column: CTM2-15-e70177-s011.xlsx-Venn_diagram-Down-Unnamed_5
Genes (58): ANG, ARHGAP15, ARHGDIB, ASPA, C1orf21, CAST, CD151, CD81, CDH11, CFI, CISH, CTDSPL, CTSS, CYB5A, EDEM1, EPB41L4A, ERGIC1, EVI2A, EVI2B, EZR, FAM107B, FCHO2, FPR3, GPR65, HAVCR2, IRF8, KLHL6, LAP3, LEPROT, LIPH, MARCHF1, MLKL, MS4A6A, NLRC4, OSCAR, PAG1, PDE4A, PRKCA, QSOX1, RAB31, RBPMS, RILPL2, RNF130, SLC16A4, SLC16A5, SLC4A4, SLCO2B1, SNTB1, SPON1, SRGN, SSH2, SWAP70, TFPI, THSD4, TMEM98, TNS3, TPP1, TRIM22

Column: CTM2-15-e70177-s011.xlsx-Venn_diagram-Down-Unnamed_6
Genes (54): ABLIM1, ADRA1A, ANKRD44, ANTXR2, APLP2, B4GALT1, BLVRA, CAVIN1, CD58, CHPT1, CLDND1, CLEC4A, DHCR24, ECSCR, FCGR2C, FOXF2, FRY, FZD7, GGTA1, GPA33, HIP1, HYCC1, KITLG, MACROH2A1, MAP3K20, MEF2A, MMP28, N4BP1, NDRG2, NOTCH2, PLXDC2, RALB, RASGEF1B, RBMS2, S1PR1, SELENOP, SH2B3, SHC3, SLC15A2, SNAP23, SOWAHC, SPRY2, STAT3, STK17A, SVIL, TANC1, TBC1D4, TEK, TLCD2, TM4SF1, VSTM4, WWTR1, ZDHHC3, ZFP36L2

Column: CTM2-15-e70177-s011.xlsx-Venn_diagram-Down-Unnamed_7
Genes (29): ANXA1, ATF3, CRTAP, CTNNAL1, DIAPH2, DUSP7, EGR1, ETS2, FCGR3B, GPR146, HECW2, LAMA3, LCP2, NKD2, PCDH12, PLAGL1, PLBD1, PPP1R15A, PROS1, RASGRF1, RASIP1, RNF144B, S100A8, SAMD4A, SIRPA, SMAD7, TNFSF10, TSPAN18, XAF1

Column: CTM2-15-e70177-s011.xlsx-Venn_diagram-Down-Unnamed_8
Genes (168): ABHD13, ACSL3, AGR3, AHCYL2, ALDH2, ARFGEF3, ARHGAP20, ARIH2, ASAH1, ATOH8, ATP11A, ATXN3, AZI2, B3GNT7, BBIP1, BEX4, BLTP1, BORCS7, BTC, C16orf89, C5, CA13, CADPS2, CAMK2D, CCPG1, CCSER2, CD59, CNOT6L, CNOT8, CNR1, COL14A1, COL6A5, CPEB3, CPQ, CRBN, CREBL2, CREBRF, CTNNB1, CTSH, CTSO, CXCL17, CYP2U1, DAPK1, DDAH1, DNAJA1, DPYD, EIF3F, EIF4E3, EIF4EBP2, EPS15, ESYT3, EVI5, FAM13B, FMO5, FYCO1, GABRB2, GCA, GJA4, GK, GPD1L, GSAP, GSPT1, GSTM5, GUCY1A2, HIPK1, HOPX, HSD17B11, HSD17B4, IDS, IFNAR1, IL6R, IRAK3, ITGBL1, KLHDC1, KPNA5, LMBRD1, LMO3, LPIN2, LTA4H, LZTFL1, MAPRE2, MBIP, MBNL1, MOXD1, MYO1B, N4BP2L2, NKX2-1, NPC2, NR3C2, NRROS, NT5DC1, PAFAH1B1, PBX3, PCGF5, PER1, PIAS1, PIK3R5, PJA2, PLPP1, PNISR, PNRC2, PPM1A, PPP1R12B, PPP6C, PRKAR1A, PRKAR2B, PTPRO, PURA, RAB11FIP2, RAB8B, RALGAPA2, RAPGEF2, RAPH1, REV3L, RMDN2, RNASE4, RNF146, RPS6KA2, RPS6KA3, SATB1, SCARB2, SDR16C5, SEC22C, SEC62, SESTD1, SFTA2, SH3BGRL, SH3BGRL2, SH3D19, SLAIN1, SLC26A9, SLC34A2, SLC35A1, SLK, SMARCA5, SORT1, SPRY1, ST6GALNAC3, STAM2, STK17B, STX12, STX7, TAGAP, TAPT1, TBCEL, TDRD10, TGOLN2, TM9SF3, TMEM108, TMEM125, TMEM163, TMEM170B, TMEM245, TMPRSS2, TRPC6, TSC22D3, TSPAN8, TSPYL1, TTN, TXNIP, UBL3, UNC13B, USP25, VNN2, VSIG2, VTI1B, WLS, ZNF704

Column: CTM2-15-e70177-s011.xlsx-Venn_diagram-Down-Unnamed_9
Genes (107): ACADL, ACKR1, ACTR3, ADGRL2, ADTRP, ALDH1A1, AMOTL1, ARL13B, B3GALNT1, BDNF, BMP5, CASKIN2, CASZ1, CD300LG, CDH19, CDKN2B, CXCL12, DMD, DNAJB1, DNAJB4, DNASE1L3, DOK6, DST, DUOXA1, EMP1, EPB41L3, ETV5, EYA4, FER, FMO3, GAB1, GAS1, GFRA1, GLT8D2, GPC3, GPM6B, HBEGF, IL33, INPP1, INPP5A, ITPRIP, KLF11, KLK11, KRT4, LGALSL, LIN7A, LRCH1, LRRN3, MCC, MCL1, MEGF9, MEIS1, MID1IP1, MMRN1, MYH11, MYLK, NCF2, NEGR1, NPNT, NTRK2, NXF3, OPTN, PALLD, PCYOX1, PDE1C, PEAR1, PGAP1, PHACTR1, PKIG, PLCB4, PTPRD, RAMP2, RAPGEF5, RCAN1, RGS13, RGS2, RRAGD, SCD5, SCML1, SCN7A, SCNN1G, SEC14L1, SERTM1, SGCE, SGMS1, SLC31A2, SLC6A4, SLFN11, SMARCA2, SNCA, SOCS2, SOSTDC1, SOX7, STON1, STXBP6, SYNM, TAL1, TCF4, TGFB2, TOX2, TPSAB1, TSPAN7, TTLL7, TXNL1, VAMP3, WASF3, ZEB1
